Paper: PMC12092741 (part 3 of 8)
Gene lists read by software from the paper's tables and supplementary files (Rummagene). Names were converted to human gene symbols, whatever the organism studied; row order is not kept.

Column: 41467_2025_59333_MOESM10_ESM.xlsx-Supplementary_Data_8-Unnamed_27
Genes (1555): ABCA4, ABCA9, ABHD14A, ABHD15, ABHD16A, ABR, ABTB2, ABTB3, ACACB, ACAP1, ACAP3, ACKR5, ACOX2, ACSF3, ACSS3, ACTN3, ACTR3C, ADAM11, ADAM19, ADCY3, ADCY4, ADCY7, ADGRA2, ADGRB1, ADGRD1, ADGRG7, ADHFE1, ADIPOQ, ADORA2A, ADORA2B, ADPRH, AGAP2, AHDC1, AHNAK, AHNAK2, AHRR, AIFM2, AIRE, AJUBA, AK1, AK3, AKNA, AKNAD1, ALKAL2, ALOX5, ALX3, AMOTL1, AMOTL2, AMZ1, ANAPC16, ANGPT4, ANKDD1A, ANKH, ANKRD11, ANKRD13A, ANKRD23, ANKRD39, ANKRD44, ANKRD52, ANKRD6, ANKS1A, ANKS6, ANLN, ANO10, ANP32B, ANTKMT, ANTXR2, AOAH, AOPEP, APCDD1, APOC1, APOC3, APOE, AQP1, ARHGAP10, ARHGAP12, ARHGAP18, ARHGAP21, ARHGAP22, ARHGAP27, ARHGAP32, ARHGAP45, ARHGEF12, ARHGEF16, ARHGEF17, ARHGEF18, ARHGEF19, ARHGEF28, ARID3A, ARID5A, ARL3, ARL5C, ARMC9, ARMH1, ARMH4, ARSG, ASB2, ASGR1, ASIC2, ASPSCR1, ATAD2B, ATAD3C, ATG16L2, ATG5, ATOH8, ATOSB, ATOX1, ATP13A4, ATP1A3, ATP6V0E1, ATP8B1, ATP9A, ATXN2, AVP, AVPR1B, B3GALT4, B3GLCT, B3GNT7, B4GALT1, BAG3, BAG4, BAHCC1, BAHD1, BBS2, BCAS1, BCAT1, BCL3, BCL6, BCL7C, BCL9, BCL9L, BCO1, BDH2, BEST4, BGLAP, BHLHE41, BICRA, BIK, BIN3, BLVRA, BMI1, BMP2, BMP6, BMPR1A, BOC, BOP1, BPIFB1, BRME1, BTBD17, BTBD19, BTBD2, BTBD8, BTG2, BTNL2, C19orf33, C1QTNF2, C1QTNF7, C1orf21, C1orf216, C20orf141, C3orf18, C8orf58, CA5A, CABLES1, CABP1, CABP4, CACHD1, CACNA2D1, CACNA2D4, CACNB3, CACUL1, CALHM3, CALHM6, CALM1, CAMTA1, CAPG, CAPN14, CAPN8, CAPZA2, CAPZB, CARMIL2, CARS2, CASTOR1, CAVIN1, CAVIN2, CBFA2T3, CBX7, CCDC102A, CCDC13, CCDC154, CCDC170, CCDC175, CCDC40, CCDC57, CCDC6, CCDC85A, CCDC88C, CCDC92, CCDC97, CCDC9B, CCIN, CCL16, CCL19, CCL2, CCNO, CCSER2, CD248, CD300A, CD300E, CD3E, CD48, CD5, CD52, CD6, CD7, CD72, CD81, CD86, CDC42BPB, CDC42BPG, CDC42EP3, CDC42EP4, CDH15, CDH2, CDH23, CDH5, CDIP1, CDS1, CEBPB, CEL, CELF1, CELF6, CEP128, CERS4, CETP, CFAP20, CFAP221, CFAP45, CFAP73, CFAP92, CFAP97, CFDP1, CGN, CHADL, CHAF1B, CHCT1, CHD4, CHD6, CHD7, CHD8, CHMP7, CHN2, CHRD, CHRM1, CHRNA5, CHST11, CHST12, CHSY3, CIBAR1, CIITA, CILP, CIMIP6, CLDN15, CLDN9, CLEC16A, CLEC3B, CLMN, CLMP, CMIP, CMTM8, CMYA5, CNBD2, CNGB1, CNKSR3, CNN3, CNOT12, CNPY1, COL1A1, COL26A1, COL4A2, COL5A1, CORO1C, CORO2B, CORO6, COX14, CPA3, CPE, CPEB1, CPEB3, CPEB4, CPLANE1, CPLANE2, CPM, CPQ, CRACDL, CRACR2B, CREB3L1, CREB5, CREG1, CRHBP, CRIM1, CRISPLD1, CRLF3, CRYBA4, CRYBB1, CRYGC, CRYGN, CRYL1, CSAD, CSF2, CSRNP1, CST4, CTDSP2, CTHRC1, CTSK, CUEDC1, CUL1, CUX2, CXCL3, CXXC5, CYB561, CYB5R5, CYRIA, CYTH3, DAB2, DAB2IP, DAGLA, DAP, DAPK2, DBNDD1, DBP, DCDC2B, DCHS1, DCLK3, DCUN1D1, DDIT4, DDR1, DENND5A, DENND5B, DES, DEXI, DGKD, DGKE, DGKZ, DHRS11, DHRS13, DHX8, DIAPH2, DIP2B, DIPK1B, DKK4, DLC1, DLEU7, DLK1, DLL4, DNAAF5, DNAH10, DNAI2, DNAJB6, DNAJC5, DNAJC5G, DNHD1, DOCK3, DOK2, DOK4, DPEP2, DPP4, DPY19L1, DPYSL5, DSCAML1, DSG2, DST, DTX4, DUSP16, DUSP5, DUSP7, DVL3, DZIP3, EBF1, EBF2, ECE1, EDN2, EEFSEC, EEIG1, EEIG2, EEPD1, EFCAB11, EFCAB8, EFHC1, EFHC2, EFNB1, EGF, EGLN1, EHBP1L1, EHD4, EIF3D, ELK3, ELL3, ELMO1, EMID1, EML5, EMP1, EMP2, ENC1, ENOX1, EPAS1, EPHA2, EPHA4, EPOR, EPPK1, EPS8L2, ERF, ERGIC1, ERI3, ERICH1, ERICH3, ERMP1, ESAM, ESRP2, ESYT3, ETS1, ETS2, ETV5, ETV6, EVA1B, EVPL, EXOC3L4, EXOSC7, EXT1, EXTL3, EZH1, F11R, F12, FADS2, FAM110B, FAM114A1, FAM117A, FAM135B, FAM168A, FAM169A, FAM171A2, FAM171B, FAM187B, FAM227B, FAM234B, FAM53B, FAM91A1, FAR2, FARP2, FARS2, FAT3, FAXDC2, FBN1, FBRSL1, FBXL18, FBXL8, FBXO17, FBXO2, FBXO36, FCER1A, FDFT1, FER1L5, FER1L6, FERMT1, FEZ1, FGD5, FGF12, FGF18, FGF2, FGFBP2, FGR, FHL2, FHOD3, FITM1, FITM2, FKBP5, FLI1, FLOT1, FLRT2, FLT1, FLVCR2, FMNL1, FMNL2, FNBP1, FNDC11, FNDC3A, FNDC5, FNIP2, FOSL1, FOXD4, FOXJ1, FOXJ3, FOXK1, FOXO1, FOXP1, FREM1, FRRS1, FRY, FSD1, FSIP1, FSTL1, FTH1, FTO, FXYD2, FZD5, GADD45B, GAK, GAL3ST4, GALNT10, GALNT13, GALNT2, GALNT6, GAS2L2, GAS2L3, GAS7, GATAD2B, GBP6, GCLM, GDF11, GDF15, GDPD5, GFOD1, GFRA3, GGA2, GJA5, GJD3, GLB1L2, GLI2, GLI3, GLI4, GLIS1, GLIS3, GLS, GMDS, GMPR, GNA11, GNA12, GNA15, GNAI1, GNG12, GNG2, GNG7, GNPTAB, GP9, GPD1L, GPIHBP1, GPR148, GPR68, GPRC5A, GPSM1, GPSM3, GRAMD4, GRB14, GRHL2, GRID2IP, GRIK5, GRIN2D, GRK2, GRK5, GSTA4, GSTP1, GTPBP1, GUCY1B1, GUCY2D, H1-3, H2BC5, HAAO, HACL2, HAND1, HCN3, HCRT, HEG1, HELZ, HERC1, HERC2, HEXIM1, HIC2, HIP1, HIVEP2, HLA-DMA, HLA-DMB, HLA-DPA1, HLA-E, HLCS, HLF, HMG20B, HMGA2, HNRNPUL1, HOMER3, HOXA10, HOXA3, HOXA4, HOXA6, HOXA7, HOXA9, HOXB2, HOXB3, HOXB4, HPS6, HRCT1, HSD17B8, HSPB1, HSPG2, HTRA3, HTT, ICAM3, ICAM5, IFITM1, IFNAR1, IFT172, IGF1R, IGFBP4, IGFBP6, IKZF1, IL16, IL1B, IL27RA, IL2RA, IL2RB, IL3, IL40, IL7, INO80, INPP5A, INTS7, IPO11, IPO13, IQGAP2, IQSEC1, IRF2, IRS1, ISCA1, ITGA11, ITGA2B, ITGA5, ITGA9, ITGAX, ITGB5, ITLN1, ITPKA, ITPKB, ITPKC, ITPR2, ITPRIP, JAK1, JAK3, JAML, JARID2, JAZF1, JCAD, JMJD1C, JMY, KANK2, KAT6B, KATNB1, KAZALD1, KBTBD11, KCMF1, KCNA3, KCNIP1, KCNJ4, KCNJ5, KCNK4, KCNN4, KCNQ1, KCNS1, KCTD12, KDM1B, KDM4B, KDM6A, KIAA0513, KIAA0586, KIAA1614, KIF19, KIF21B, KIF26B, KIF3C, KIF5A, KIFC1, KLF1, KLF16, KLF3, KLF7, KLF9, KLHDC8B, KLHL18, KLHL21, KLHL25, KLHL26, KLHL3, KLHL30, KLHL6, KLRG1, KMT5A, KRT1, KRT2, KRT8, KSR1, L3MBTL4, LAG3, LAMB2, LAPTM4B, LARGE2, LASP1, LCK, LCN6, LCP1, LCP2, LDLRAD3, LDLRAP1, LEFTY1, LENG8, LFNG, LGALS3BP, LGALS9C, LGI2, LHFPL2, LHFPL3, LIAT1, LIF, LIMD1, LIMD2, LIME1, LIMS1, LIPF, LMAN1L, LMAN2, LMBRD1, LMO4, LMTK1, LOC728743, LOXL1, LOXL3, LPAR3, LPCAT1, LPGAT1, LPIN1, LPP, LRIG1, LRMDA, LRP4, LRP5, LRP6, LRRC2, LRRC8B, LRRC8C, LRRFIP1, LRRK1, LRRK2, LRRN1, LRRN4, LSM7, LTBP2, LTC4S, LY6G6D, LY86, LYPD6, LYPD6B, LYSMD4, LZTS2, MACF1, MACROD1, MAD2L2, MALL, MAML2, MAML3, MAN1C1, MAN2A2, MAP1A, MAP1LC3B2, MAP1S, MAP2K6, MAP3K14, MAP3K5, MAP3K6, MAP4K2, MAP4K3, MAP7, MAPK13, MAPKAPK3, MAPRE2, MARCKSL1, MAST3, MBLAC1, MBOAT4, MCMBP, MCOLN2, MCPH1, MCTP1, MCU, MDFI, MEAF6, MECOM, MED12L, MED13L, MEF2C, MEF2D, MEGF6, MEIS1, MERTK, METAP1D, METRNL, METTL22, METTL24, METTL8, MFAP4, MFSD2B, MFSD6, MGAT3, MGAT5, MGMT, MICB, MIDEAS, MIEF1, MIGA2, MKLN1, MLLT3, MLNR, MMACHC, MMP11, MMP15, MMP17, MMP19, MMP28, MMRN2, MMS19, MN1, MOB3A, MPG, MPHOSPH9, MPL, MRPL16, MRPL23, MSMP, MSS51, MT2A, MTA1, MTA3, MTCH1, MTCL2, MTFMT, MTSS1, MTSS2, MVB12B, MXD4, MYADM, MYCN, MYCT1, MYH10, MYH15, MYL6B, MYLK3, MYLK4, MYO16, MYO1C, MYO1E, MYO1F, MYO5C, MYPOP, NAB2, NACAD, NADK, NAPA, NAPB, NAV2, NBEAL2, NCAM2, NCK1, NCOA2, NDFIP1, NDUFA11, NEK5, NEK7, NELFB, NES, NEURL1, NEURL1B, NEURL3, NFIA, NFIB, NFIL3, NFIX, NFKBIA, NFKBID, NHERF1, NHSL3, NID1, NID2, NINJ2, NIPAL4, NIPSNAP1, NKD1, NKX2-3, NLK, NLRC5, NLRP6, NMT2, NMUR1, NOD1, NOD2, NOS3, NOTCH1, NOTCH4, NOX3, NPBWR2, NR2F6, NR5A1, NRARP, NRL, NRM, NRSN2, NSD3, NT5C, NT5DC3, NTF3, NTNG2, NTS, NTSR1, NUDT14, NUMA1, NYNRIN, OAF, OAT, ODAD4, OGFR, OLFML3, OMA1, OR13A1, OSBPL6, OTOP3, OTULIN, OVCH1, OXCT1, OXNAD1, OXT, P2RX7, P4HA3, PACS1, PALS1, PANX3, PAQR7, PARP12, PARP16, PARP8, PBX1, PBX2, PCBD2, PCDH12, PCED1B, PCSK5, PDCD1, PDE3A, PDE4DIP, PDGFRA, PDGFRB, PDGFRL, PDLIM1, PDS5B, PDXK, PDXP, PDZD2, PDZK1IP1, PEA15, PEAK1, PEAR1, PELI2, PELP1, PEX14, PFKFB4, PGAP4, PGF, PGLYRP2, PGS1, PHACTR1, PHC1, PHETA1, PHIP, PHLDB3, PHLPP1, PIAS1, PIAS3, PIEZO1, PIGS, PIK3C2B, PIK3CA, PIK3CD, PIK3R5, PIK3R6, PINK1, PIP4K2A, PIP5K1B, PIP5K1C, PITPNA, PITPNM2, PLA2G3, PLA2G4D, PLAAT4, PLBD1, PLCH2, PLD4, PLEKHA6, PLEKHA7, PLEKHF1, PLEKHH1, PLVAP, PLXNA1, PLXNA2, PLXNA4, PLXNB2, PLXND1, PMM1, PNMA8B, PNMT, PNPLA2, POLQ, POMT2, POU2F1, POU2F2, POU3F1, POU3F3, PPARGC1B, PPFIBP2, PPM1B, PPM1F, PPM1H, PPP1R10, PPP1R14A, PPP1R16B, PPP1R9B, PPP2R2A, PPP2R5A, PPP3R1, PPP6R2, PRCD, PRDM11, PRKCE, PRKCH, PRKCQ, PRMT2IP, PRPF39, PRPH, PRR29, PRR35, PRR5L, PRRT3, PRSS23, PRTFDC1, PSD, PSMC5, PTDSS1, PTDSS2, PTGDR, PTGDR2, PTGDS, PTGFRN, PTGIR, PTH1R, PTK6, PTMS, PTPRA, PTPRCAP, PURA, PXDC1, PXK, QRICH2, QTGAL, QTMAN, R3HDM4, RAB11FIP4, RAB15, RAB17, RAB20, RAB27B, RAB36, RAB3C, RAB40C, RAB6B, RAB8B, RABEP2, RAD51B, RAD52, RADIL, RAI1, RALB, RALGDS, RALGPS2, RANBP10, RAPGEF2, RAPGEF5, RARG, RARRES2, RASA2, RASA3, RASAL2, RASGEF1A, RASGRP3, RASSF2, RASSF9, RBM20, RBP5, RCAN2, RCBTB1, RCC2, RCN1, RCSD1, RDX, REEP4, RENBP, REXO1, RFLNA, RFTN1, RFX1, RFX8, RGS10, RGS14, RGS17, RHBDL3, RHOBTB3, RHOH, RILP, RIN2, RIN3, RINL, RIPOR1, RMND5B, RNASE8, RNF11, RNF112, RNF144A, RNF144B, RNF145, RNF166, RNF169, RNF2, RNF220, ROBO4, ROR2, RP1L1, RPH3AL, RPP21, RPS4X, RPS6KA1, RPS6KA2, RPS6KL1, RSAD2, RSBN1L, RSPH1, RSPH9, RTN4RL1, RTP3, RUBCNL, RUNX1, RUSF1, RXFP4, RXRA, RXRB, RYBP, S100A10, SACK1F, SALL2, SAMD10, SAMD11, SAMD14, SAP30BP, SCAMP2, SCARB2, SCFD2, SCHIP1, SCMH1, SCN2B, SCN7A, SCNN1A, SCOC, SCRT2, SCUBE3, SDCBP2, SDK2, SEC31B, SEL1L3, SELPLG, SEMA4B, SEMA4C, SEMA5B, SERP2, SERPINB9, SERPINE3, SESN1, SESN2, SFN, SFT2D2, SFXN5, SGF29, SGMS2, SH2B3, SH2D3C, SH2D6, SH2D7, SH3BP4, SH3BP5, SH3PXD2B, SH3RF2, SH3RF3, SH3TC1, SH3TC2, SHANK3, SHB, SHBG, SHD, SHF, SHFL, SIGLEC15, SIK3, SKI, SKIDA1, SLAMF1, SLC12A7, SLC12A8, SLC12A9, SLC13A4, SLC16A14, SLC16A7, SLC19A1, SLC19A2, SLC19A3, SLC1A2, SLC22A11, SLC22A5, SLC25A23, SLC25A28, SLC25A30, SLC27A1, SLC27A3, SLC2A1, SLC2A5, SLC35D1, SLC35F3, SLC35F6, SLC37A1, SLC38A12, SLC38A2, SLC38A6, SLC38A9, SLC41A1, SLC41A2, SLC43A1, SLC43A2, SLC44A4, SLC49A3, SLC4A1, SLC51A, SLC6A11, SLC6A2, SLC7A7, SLC9A1, SLC9A7, SLC9C1, SLCO4A1, SLIT1, SLIT3, SMAD3, SMAD7, SMCO2, SMCO4, SMIM3, SMO, SMPD3, SMURF2, SMYD1, SMYD2, SNAP47, SNCG, SND1, SNED1, SNPH, SNTB1, SNX8, SNX9, SOCS1, SOCS2, SOCS3, SORL1, SORT1, SOX15, SOX18, SOX5, SOX7, SP6, SPATA24, SPATS2, SPDEF, SPEF2, SPMIP4, SPNS2, SPON1, SPPL3, SPRED2, SPTB, SPTBN5, SPTLC2, SPTSSB, SRPK2, SRRM3, SSBP2, ST3GAL2, ST3GAL5, ST6GALNAC6, STAB1, STAMBPL1, STARD10, STAT5B, STC2, STK24, STK3, STK40, STOML1, STOX2, STT3B, STXBP4, STXBP6, SUGCT, SUN2, SUSD1, SUSD6, SVIL, SYDE2, SYNGAP1, SYNJ2, SYT9, SYTL1, TAB2, TACC1, TAL1, TAMALIN, TARS3, TBC1D1, TBC1D16, TBC1D24, TBCD, TBK1, TBKBP1, TBL1XR1, TBX21, TBX6, TCAP, TCEA2, TCEA3, TCEANC2, TCF15, TCFL5, TCIRG1, TCN2, TDRP, TEAD2, TECPR2, TECR, TEK, TENT4A, TESK2, TFAP2E, TFR2, TG, TGIF1, TGIF2, TIE1, TIGD2, TINAGL1, TIPARP, TLDC2, TLE1, TLE2, TM4SF5, TMC8, TMCC2, TMEM120B, TMEM131, TMEM163, TMEM17, TMEM200B, TMEM273, TMEM39B, TMEM40, TMEM45B, TMEM53, TMEM63A, TMOD3, TMT1A, TMTC1, TNF, TNFAIP8, TNFRSF10A, TNFRSF12A, TNFRSF8, TNFSF10, TNFSF4, TNN, TNR, TNRC18, TNS1, TNS3, TOLLIP, TOM1L1, TOMM20L, TOP1, TOR4A, TPM4, TPST1, TRABD, TRADD, TRAF1, TRAF4, TRAK1, TRAK2, TRAP1, TRAPPC3, TRERF1, TRIL, TRIM11, TRIM15, TRIM2, TRIM22, TRIM29, TRIM50, TRIM71, TRIM72, TRIO, TRMT61A, TROAP, TRPM1, TRPM2, TRPS1, TSBP1, TSPAN1, TSPAN2, TSPAN5, TTBK1, TTC33, TTC38, TTC7A, TTC7B, TTI1, TTLL11, TTLL5, TTLL7, TTYH3, TUBB1, TVP23A, TXLNA, TXN2, TXNRD1, TXNRD2, UAP1L1, UBA2, UBASH3B, UCN, UGGT2, ULK3, ULK4, UQCC4, USP10, USP24, USP42, USP47, USP7, UST, UTP25, UVRAG, VAC14, VAMP2, VARS1, VAV1, VOPP1, VPS18, VPS37B, VPS45, VPS52, VTI1A, VWA7, VWC2, VWF, WASF2, WASHC4, WBP1L, WDFY3, WDR70, WDR88, WDR91, WNK1, WNK2, WNK4, WNT7B, XKR6, XKR8, XPO1, XXYLT1, XYLT1, YAF2, YJEFN3, YPEL2, YPEL4, YWHAQ, ZAP70, ZBTB18, ZBTB42, ZBTB47, ZBTB7B, ZBTB8A, ZC3H12C, ZC3H12D, ZC3H3, ZC3H4, ZC3HAV1L, ZCCHC14, ZDHHC18, ZDHHC23, ZFAND2B, ZFAND3, ZFHX3, ZFPM1, ZFPM2, ZFTA, ZFYVE21, ZGLP1, ZHX2, ZKSCAN7, ZMIZ1, ZNF267, ZNF280B, ZNF281, ZNF296, ZNF366, ZNF395, ZNF423, ZNF433, ZNF48, ZNF487, ZNF518B, ZNF575, ZNF598, ZNF608, ZNF609, ZNF618, ZNF697, ZNF710, ZNF740, ZNF787, ZNF800, ZNF827, ZNF844, ZNRF1, ZNRF2, ZNRF3, ZSWIM1, ZSWIM6, ZYG11A, ZYG11B

Column: 41467_2025_59333_MOESM11_ESM.xlsx-Supplementary_Data_9-Unnamed_27
Genes (1552): AACS, AAK1, ABCA3, ABCA4, ABCC2, ABHD15, ABHD3, ABT1, ABTB2, ABTB3, ACACB, ACAP3, ACAT1, ACSF2, ACSL1, ACSL5, ADAM19, ADAM30, ADAMTS10, ADAP1, ADAR, ADAT1, ADCY7, ADGRA2, ADGRB1, ADGRB2, ADGRD1, ADGRG3, ADGRG7, ADORA2A, AGGF1, AGPAT4, AHCY, AHDC1, AIM2, AIP, AKAP1, ALDH2, ALDOA, ALG14, ALOX12, ALOX5, ALOX5AP, ALPK3, AMBRA1, ANGPT4, ANK1, ANKDD1A, ANKFY1, ANKLE2, ANKRD11, ANKRD28, ANKRD33B, ANKRD34A, ANKRD34B, ANKRD46, ANKS1A, ANKS3, ANO7, ANTXR1, AOAH, AP2A2, APC, APCDD1, APOBR, APOC2, APOC3, APOL6, AQP1, AQP2, ARF3, ARF5, ARHGAP1, ARHGAP10, ARHGAP15, ARHGAP18, ARHGAP22, ARHGAP31, ARHGDIA, ARHGEF10, ARHGEF16, ARHGEF17, ARHGEF3, ARID3B, ARID5A, ARID5B, ARL2, ARL4C, ARL8A, ARMC2, ARMH1, ARPC1B, ARPP19, ARRDC5, ARSD, ARSG, ASAP1, ASCC1, ASGR1, ASPRV1, ASPSCR1, ASTL, ATAD3C, ATAT1, ATG4D, ATL3, ATN1, ATOX1, ATP1A3, ATP6V1B2, AVIL, AVP, B3GNT7, B4GALT5, BAHCC1, BAHD1, BAIAP2L1, BAZ1B, BCAR3, BCAT1, BCL2, BCL9L, BFSP1, BHLHE40, BIK, BIN2, BLK, BMP2, BNIP3, BORCS5, BRAF, BRF1, BSN, BSX, BTBD8, BTG2, BUB1, C11orf42, C12orf43, C1QB, C1orf159, C1orf174, C1orf21, C1orf216, C2CD4B, C5AR2, C6orf132, C8orf58, CA6, CABIN1, CACHD1, CACNA1B, CACNA2D4, CALHM1, CALHM3, CALM1, CALM2, CAMKMT, CAMP, CAMSAP2, CAPN1, CAPN10, CAPN15, CAPN8, CARMIL1, CARS2, CASR, CASTOR1, CAVIN1, CBARP, CBFA2T3, CBL, CBR4, CCDC102A, CCDC116, CCDC12, CCDC146, CCDC149, CCDC159, CCDC25, CCDC40, CCDC47, CCDC57, CCDC85C, CCDC88B, CCDC88C, CCDC92, CCIN, CCL16, CCL19, CCL22, CCL26, CCL27, CCR1, CCR7, CCSER2, CD19, CD1D, CD2AP, CD300LB, CD38, CD48, CD72, CD81, CD84, CDA, CDC42BPB, CDC42BPG, CDC42EP2, CDH1, CDH11, CDHR2, CDIP1, CDK2AP2, CDK3, CDKAL1, CDRT15, CEACAM16, CEACAM4, CEACAM6, CEACAM8, CEBPE, CECR2, CELF6, CEP104, CEP41, CEP72, CERK, CERS6, CFAP251, CFAP46, CFAP53, CFAP92, CGN, CHCHD5, CHD5, CHI3L1, CHMP4C, CHMP7, CHRNA6, CHST11, CHST15, CHST2, CHST3, CHSY1, CIB3, CIBAR1, CIBAR2, CIT, CLASRP, CLCN1, CLEC9A, CLMP, CLN8, CLNK, CLPB, CLPTM1L, CLRN2, CMC1, CMIP, CNOT12, CNPY3, COA1, COL16A1, COL18A1, COL1A1, COL23A1, COL4A1, COL5A1, COL7A1, COL9A2, COPRS, COPZ1, COQ8A, CORO2B, COTL1, COX4I1, CP, CPEB3, CPEB4, CPM, CPNE2, CPNE6, CPQ, CPSF4L, CPSF6, CPT2, CRACDL, CRADD, CRBN, CREB3L2, CRIM1, CRISPLD2, CRTAC1, CRYL1, CSNK1G1, CSNK1G2, CSRNP1, CTSG, CTSK, CTSZ, CUEDC1, CUL3, CUX2, CXCR5, CXXC5, CYFIP1, CYP2S1, CYP4F3, CYRIA, CYTH3, D2HGDH, DAGLA, DAPK2, DCAF4L1, DCDC2B, DCPS, DCTN2, DCUN1D2, DDB2, DDOST, DEFB1, DENND2D, DENND3, DENND4B, DHRS11, DHRS3, DHRS7C, DHX37, DIDO1, DIP2C, DLC1, DLEU7, DLL4, DNAAF5, DNAH10, DNAH17, DNAI1, DNAJC11, DNAJC8, DNASE1L3, DNHD1, DOCK1, DOCK10, DOCK4, DOCK5, DOCK6, DOK2, DOP1B, DOT1L, DPM2, DPYSL2, DPYSL5, DQX1, DRC10, DRC9, DRG1, DRICH1, DSCAML1, DUS2, DUSP22, DUSP3, DYNC1H1, DYNC1LI1, DYNC1LI2, DYNC2I1, EBF1, EBF3, ECE1, ECE2, EDEM1, EEIG1, EEIG2, EFCAB11, EFNA2, EFNA5, EFNB1, EFNB2, EFR3A, EGFL8, EHD1, EHD4, EHMT1, EIF3A, EIF4EBP2, EIF5A2, EIPR1, ELOVL2, ELOVL5, EMC1, ENC1, ENO1, ENTHD1, ENTPD7, ENTREP2, EP400, EPHA2, EPHA4, EPHB3, EPS15L1, EPS8L2, ERGIC1, ERI1, ERICH1, ERN1, ESPNL, ESRRA, ESYT2, ETS1, ETV7, EXOC2, EXT1, EXTL3, F12, FADD, FAM114A1, FAM120B, FAM135B, FAM13A, FAM180B, FAM193A, FAM20C, FAM50B, FAM53B, FAM91A1, FARS2, FAT1, FBF1, FBLN5, FBN1, FBRSL1, FBXL18, FBXL22, FBXL7, FBXO10, FCER2, FCGBP, FCRL3, FER, FEV, FFAR3, FGD4, FGD5, FHAD1, FITM1, FIZ1, FLOT1, FLRT2, FLT1, FLT3, FLVCR2, FLYWCH1, FMOD, FNBP1, FOLR3, FOS, FOXK1, FOXK2, FOXN3, FOXP1, FRMD4A, FRMD5, FRMD8, FRY, FTH1, FTO, FURIN, FXYD4, G0S2, GABBR2, GABRD, GABRR2, GAK, GALNS, GALNT12, GALNT15, GALNT2, GALNT6, GARIN2, GARRE1, GAS7, GATAD2B, GDPD5, GEMIN4, GET4, GGT1, GJB4, GLIS1, GLS, GLTP, GMDS, GNA12, GNAI2, GNB1, GNG2, GNG7, GNPTG, GOLGA3, GOLIM4, GP1BA, GP5, GP9, GPC6, GPR142, GPR157, GPR161, GPR19, GPR37, GPR4, GPR65, GPRIN2, GRID1, GRIK3, GRK2, GRK5, GSAP, GSE1, GSTO1, GSTO2, GTF3C1, GTPBP1, GUCY2D, GUSB, GZMB, H6PD, HADH, HAL, HAPLN4, HAUS6, HAVCR2, HCN4, HDAC1, HDAC3, HDAC4, HDC, HECTD3, HECTD4, HEG1, HEYL, HGFAC, HIBADH, HIP1, HK2, HK3, HLA-DOA, HLA-DOB, HMGN4, HMHB1, HOXA11, HOXB4, HPCAL4, HRC, HS3ST3B1, HS6ST1, HSBP1, HSCB, HSD17B2, HSD17B8, HSPG2, HTRA1, HTRA3, HTT, HUNK, IBA57, IBTK, ICAM3, ICMT, IDNK, IFFO2, IFI35, IFITM1, IFNGR2, IFT140, IFT25, IGF1R, IGF2R, IGHMBP2, IGSF9B, IL10RB, IL12A, IL19, IL1R1, IL1R2, IL27, IL2RA, IL3, IL34, IL36A, IL36R, ILDR1, INHBC, INPP5A, INTS15, IPO9, IQSEC1, IRAK2, IRF8, ITGA2B, ITGA9, ITGAE, ITGB2, ITGB7, ITPKB, ITPR3, ITPRIP, JAM3, JARID2, JCAD, KAT6B, KBTBD11, KCNA4, KCNAB3, KCNE1, KCNG4, KCTD1, KCTD5, KDM1B, KDM4B, KEL, KIAA0319L, KIAA0513, KIAA1217, KIAA1549L, KIAA1614, KIF13B, KIF21B, KIF24, KIF5B, KIF7, KIN, KLF11, KLF13, KLF16, KLF3, KLHL3, KLRK1, KMT5A, KNOP1, KRT16, KRT17, KRT85, KRTAP5-9, KRTDAP, KSR1, LAMA5, LAMC3, LAPTM5, LARP4B, LARS2, LASP1, LATS2, LBH, LCK, LCN8, LCP2, LDLRAD2, LEFTY2, LETM1, LFNG, LGALS4, LGALS9C, LIG1, LIMD1, LIMD2, LIME1, LIMK2, LINGO3, LINGO4, LMF1, LMTK1, LONP1, LONP2, LOXL1, LOXL2, LOXL3, LOXL4, LPCAT1, LPIN1, LPIN2, LRFN1, LRG1, LRIG1, LRP1, LRP3, LRP5, LRP6, LRPAP1, LRRC59, LRRC71, LRRC74A, LRRFIP1, LRRK1, LSM7, LY6D, LYRM7, M1AP, MACF1, MAFK, MAGEB6, MAML2, MAML3, MAN2A2, MAN2B2, MAP1A, MAP1LC3B2, MAP2K1, MAP2K6, MAP3K1, MAP3K14, MAP3K8, MAP7, MAST2, MAST3, MATN1, MBD3, MBD6, MCCC1, MCF2L2, MCM2, MCMBP, MCTP1, MCU, MDFI, MDN1, MED12, MEF2D, MEGF6, MEPCE, METAP1D, METRNL, METTL22, MFSD6, MGAT5, MGMT, MICAL2, MIEF1, MIER2, MISO1, MLLT1, MLNR, MLST8, MLXIP, MMP13, MMP17, MOB1B, MOB3A, MOB3B, MORC3, MORN1, MORN3, MPG, MPP7, MPPE1, MR1, MRGPRD, MRM3, MRO, MRPS27, MRTFA, MSH2, MSRB2, MT2A, MTA1, MTF1, MTHFD1L, MTSS2, MTURN, MUC2, MUS81, MVB12B, MX1, MYBPC3, MYCBP2, MYCN, MYEOV, MYH10, MYH16, MYL3, MYLK2, MYLK3, MYO10, MYO16, MYO1A, MYO1H, MYO5C, MYOM2, MYORG, MYT1L, N4BP1, N4BP3, NACC1, NACC2, NADK, NADSYN1, NAXD, NCLN, NDFIP1, NDUFAF6, NDUFC2, NDUFS5, NEDD9, NEK7, NEURL1B, NFIX, NID1, NINJ2, NKG7, NLRC3, NLRC5, NMUR1, NOB1, NOC2L, NOD2, NOP14, NOP53, NOSIP, NOTCH1, NOTCH2, NOTCH3, NOTCH4, NOX3, NPEPL1, NPFF, NPHP4, NQO2, NR5A1, NRBP2, NSMCE1, NSMCE2, NT5DC3, NT5E, NTAN1, NTHL1, NTN1, NUB1, NUCKS1, NUDCD3, NUDT8, NUP153, NUP85, NUP93, NXN, NYNRIN, ODAD4, OR10P1, OR4D9, OR6B2, ORAI1, OSBPL6, OTUB2, OXER1, OXNAD1, OXT, P2RX3, P2RX7, P4HB, PACC1, PACS1, PACSIN1, PADI2, PAG1, PAPSS1, PARD3, PARP16, PASK, PATL2, PCGF2, PCGF3, PCIF1, PCNX2, PCSK2, PCSK5, PCYT1A, PDCD1, PDCD11, PDE11A, PDE6A, PDGFRB, PDIA6, PDS5B, PDXK, PEA15, PEAK3, PELI2, PER2, PEX14, PFKFB2, PFKFB3, PFKFB4, PFKP, PGD, PGLYRP4, PGM5, PGS1, PHACTR1, PHETA1, PHF20, PHLDB3, PHYKPL, PI4KB, PIAS3, PIEZO1, PIGL, PIGR, PIGS, PIK3C2B, PIK3CD, PIK3R1, PIK3R2, PIK3R5, PIM3, PINK1, PIP4K2A, PIP5K1C, PITPNA, PITPNM2, PITX3, PKD1L1, PKNOX2, PLA2G15, PLAAT4, PLBD1, PLCD3, PLCH1, PLD2, PLD6, PLEKHA2, PLEKHA6, PLEKHA7, PLEKHF1, PLEKHG1, PLEKHG4B, PLEKHG6, PLEKHH1, PLEKHM2, PLEKHO1, PLEKHO2, PLIN4, PLPPR3, PLXNA2, PLXNC1, PLXND1, PNMA8B, PNOC, POLE, POM121L12, POR, POU2F2, POU3F3, PPARGC1B, PPFIBP2, PPL, PPM1B, PPM1H, PPP1R10, PPP1R27, PPP2R2A, PPP6R2, PPTC7, PRAM1, PRDM11, PRDM2, PREP, PREX1, PRICKLE1, PRICKLE4, PRKCA, PRKRIP1, PRM3, PROC, PROKR1, PRORP, PROX1, PRPF6, PRPF8, PRPSAP1, PRRC2A, PRRT2, PRRX2, PRSS36, PRSS8, PRTFDC1, PSCA, PSD, PSMB7, PTCRA, PTGDS, PTGER1, PTGFRN, PTGIR, PTMS, PTPN14, PTPN6, PTPRCAP, PTPRE, PTX4, PXDC1, PXDN, PYM1, QDPR, QPCT, QPRT, QTGAL, QTRT1, R3HDM2, R3HDM4, RAB11FIP4, RAB15, RAB17, RAB20, RAB31, RAB32, RAB37, RAB40C, RAB7A, RAC2, RAD51B, RAD52, RAD9A, RADIL, RAET1G, RAI1, RALB, RALGAPA2, RAMP3, RANGAP1, RARRES2, RASA3, RASAL1, RASSF4, RAVER1, RBBP5, RBKS, RBM33, RCAN2, RCBTB2, RCOR1, RCSD1, RDH5, RENBP, RFTN1, RFTN2, RFX8, RGCC, RHOG, RIBC2, RIMBP3, RIN2, RIN3, RINL, RIPOR2, RIPOR3, RMDN1, RNASE10, RNASE2, RNASE7, RNF11, RNF130, RNF144A, RNF166, RNF208, RNF217, RNF44, ROBO1, ROGDI, RP1L1, RPL35, RPN1, RPRD1B, RPS6KA1, RPS6KA2, RPS9, RRM2, RRM2B, RSPRY1, RTN4RL2, RTP3, RUNX3, RUVBL1, RXRA, RYBP, S100A2, S100A5, S100A7A, S100A8, S100A9, S100P, SAC3D1, SACK1F, SAG, SALL2, SAMD10, SAMD11, SAMD14, SAMD3, SAMD7, SAPCD2, SATB1, SBF1, SBNO2, SCAF8, SCAMP2, SCAP, SCARB2, SCFD2, SCHIP1, SCIMP, SCRG1, SDE2, SDK2, SEC16A, SEC16B, SEC23A, SECISBP2L, SEL1L3, SEMA3C, SEMA5B, SEMA6B, SERGEF, SERINC5, SERP2, SERPINB13, SERPINE3, SERPINF1, SERPINH1, SERTAD2, SESN1, SETBP1, SETD1A, SETD1B, SETD7, SFSWAP, SFT2D3, SFXN1, SGK1, SGMS1, SGMS2, SGPL1, SGSH, SH2B2, SH2B3, SH2D6, SH3BP4, SH3BP5L, SH3GL1, SH3PXD2A, SH3PXD2B, SH3RF3, SHANK1, SHLD1, SHLD2, SHROOM2, SHROOM3, SIK3, SIN3B, SKAP2, SKI, SKIC2, SKIDA1, SLAMF6, SLC11A1, SLC16A3, SLC19A1, SLC1A2, SLC20A1, SLC22A15, SLC25A10, SLC25A18, SLC25A20, SLC25A22, SLC25A30, SLC25A40, SLC26A8, SLC27A1, SLC2A1, SLC2A5, SLC35E3, SLC36A1, SLC37A1, SLC38A12, SLC38A9, SLC41A1, SLC43A1, SLC43A2, SLC45A1, SLC45A4, SLC47A1, SLC49A3, SLC4A11, SLC51A, SLC5A2, SLC60A1, SLC7A1, SLC7A5, SLC9A1, SLC9C1, SLC9D1, SLF1, SLFN14, SLIT1, SLX4, SLX9, SMAD3, SMCHD1, SMCO2, SMCO4, SMIM24, SMO, SMPD3, SNAP47, SND1, SNN, SNORC, SNRPE, SNX25, SNX27, SNX29, SOAT2, SOD3, SORCS2, SORD, SORL1, SOX13, SOX15, SOX18, SP140L, SP6, SPACDR, SPATS1, SPC24, SPEF1, SPIDR, SPIN1, SPINDOC, SPIRE2, SPMIP10, SPNS3, SPPL2A, SPR, SPRED2, SPTB, SPTBN1, SPTBN2, SRF, SRGN, SRL, SSH2, SSU72, ST3GAL4, ST6GALNAC1, STAB1, STARD10, STAT5A, STAT5B, STIMATE, STING1, STK10, STK32C, STK38L, STK39, STX7, SUB1, SUFU, SUGCT, SULT6B1, SUMO3, SUSD6, SVIL, SYNE3, SYNGR3, SYNJ2, SYNPO, SYNPO2, SYNPO2L, SYPL1, SYT12, SYT17, SYT6, SYTL3, TACC3, TAF10, TAF4, TAF5L, TAFA1, TAFA5, TASP1, TBATA, TBC1D1, TBC1D10C, TBC1D16, TBC1D22A, TBC1D22B, TBC1D4, TBC1D9, TBCB, TBCD, TBL1XR1, TCEA3, TCERG1L, TECPR1, TECPR2, TECR, TEKT5, TENT5B, TENT5C, TERF2, TERF2IP, TEX101, TEX12, TEX19, TEX30, TFR2, TG, TGFBR3, TGOLN2, THAP3, THEM5, THEM6, TIAM1, TICRR, TIMP2, TK2, TKFC, TLDC2, TLR9, TM4SF19, TM7SF3, TMC8, TMEM126A, TMEM131, TMEM132D, TMEM132E, TMEM163, TMEM167B, TMEM175, TMEM184A, TMEM201, TMEM217, TMEM240, TMEM243, TMEM256, TMEM266, TMEM33, TMEM40, TMEM52B, TMEM53, TMEM63A, TMEM63C, TMX1, TNF, TNFAIP8, TNFRSF10A, TNFRSF10C, TNFRSF1A, TNFRSF1B, TNFRSF21, TNFRSF9, TNFSF10, TNIP1, TNRC18, TNS1, TNS3, TNXB, TOGARAM2, TOLLIP, TOMM20L, TOP1MT, TOR1A, TOX, TP53INP2, TP73, TPCN2, TPRA1, TPST1, TRA2B, TRABD, TRAF1, TRAF2, TRAF3IP3, TRAM2, TREM1, TRERF1, TRHR, TRIB1, TRIM11, TRIM15, TRIM16, TRIM22, TRIM26, TRIM27, TRIM40, TRIM8, TRIO, TRNP1, TRPM2, TRPM5, TRRAP, TSBP1, TSNARE1, TSPAN18, TSPAN2, TSPAN32, TSSK4, TTBK1, TTC22, TTC39C, TTC7A, TTC7B, TTF1, TTLL3, TTYH3, TUBA4A, TUBGCP2, TULP1, TWF2, TXNDC8, UBALD1, UBASH3B, UBE2F, UBE2N, UBE2O, UBE4A, UBR4, UBR5, UCK2, UCP2, UNC13D, UNC5B, UNC79, UNKL, UPF1, UROS, USHBP1, USP22, USP3, USP34, USP35, USP40, USP48, USP53, UTP4, UVSSA, UXS1, VAC14, VARS1, VASP, VAT1, VIPR2, VIT, VKORC1L1, VMP1, VNN2, VPREB1, VPS18, VPS25, VPS37B, VPS52, VPS53, VSTM1, VTI1A, VTI1B, VWA3B, VWA5B1, VWA7, WDFY1, WDFY2, WDR20, WDR27, WDR33, WDR37, WDR38, WDR45B, WDR70, WDR86, WFDC1, WIPI1, WLS, WNK1, WNT4, WNT5B, WRAP73, WWOX, XDH, XRRA1, XXYLT1, XYLT1, YJEFN3, YJU2B, YPEL4, YWHAG, YWHAQ, ZAP70, ZBTB12, ZBTB46, ZBTB47, ZBTB48, ZBTB7A, ZBTB7B, ZBTB8A, ZC3H11A, ZC3H12A, ZC3H3, ZC3HAV1L, ZCCHC14, ZCCHC24, ZDHHC17, ZDHHC2, ZFAND2A, ZFP42, ZFPM1, ZFPM2, ZFR, ZFR2, ZFYVE21, ZFYVE28, ZHX2, ZKSCAN1, ZMIZ1, ZMYND10, ZNF185, ZNF19, ZNF212, ZNF217, ZNF256, ZNF337, ZNF366, ZNF423, ZNF425, ZNF469, ZNF48, ZNF516, ZNF629, ZNF664, ZNF687, ZNF689, ZNF7, ZNF710, ZNF740, ZNF777, ZNF783, ZNF786, ZNF791, ZNF827, ZNFX1, ZNHIT1, ZNRF1, ZP1, ZSCAN16, ZSCAN25, ZSWIM6, ZYG11A, ZZEF1
